Paper: PMC7469387
Gene lists read by software from the paper's tables and supplementary files (Rummagene). Names were converted to human gene symbols, whatever the organism studied; row order is not kept.

Column: 12885_2020_7331_MOESM1_ESM.xlsx-Sheet1-Protein_ID
Caption: The predicted proteins were listed in Supplementary Table **1**  Additional file 1: Table S1. The results of predicted binding proteins of LINC00649 by catRAPID algorithm
Genes (9): CELF1, ELAVL2, ESRP2, PTBP1, RBFOX2, SRSF2, SRSF3, SRSF9, TIAL1

Column: 12885_2020_7331_MOESM4_ESM.xlsx-Supplementary_Table_3-node_in_ceRNA_network
Caption: Six miRNAs and 122 mRNAs were included in LINC006**4**  Additional file 4: Table S4. the identified lncRNA, miRNA and mRNA in the ceRNA network
Genes (122): ADAMTS15, AFAP1, AIF1, AIFM2, AIFM3, AK2, ANAPC16, APP, ARPP21, ATP9A, BCL6B, C1orf162, C3orf80, CACNA1H, CACNA2D2, CCDC89, CD320, CDR2, CERS4, CHLSN, CNNM1, COL6A3, CORO2B, CPNE8, CREG1, CTSD, CYP2E1, CYP4F11, CYP4F2, DLG2, DLL3, EVPL, FGFR1, FLT4, FUT1, GFRA3, GNG2, GOLGA3, GRK6, HOXA1, HOXA10, HOXA3, HOXA4, HOXA6, HOXA7, HOXA9, HOXB3, HOXB4, HOXB5, HOXB6, HOXB7, HSDL1, INA, IQCE, IRX1, ITGB4, KIF26A, LACC1, LAMC3, LAT2, LAX1, LPAR5, LTB4R, LY9, MEIS1, MITF, MPP7, NAV1, NDST3, NRG4, OCLN, PAFAH2, PATE2, PATE3, PBX3, PCDH15, PDE3B, PGPEP1L, PLA2G4A, PLCG1, PMEPA1, POU4F1, POU6F1, PPA1, PRDM16, RADIL, RINL, RUNX1T1, SDSL, SELE, SELPLG, SERINC5, SFMBT2, SHANK1, SHC2, SIPA1L3, SLC25A28, SLC35E1, SLC44A1, SMAGP, SORT1, SPTBN2, SSC5D, ST18, STYK1, TMEM38B, TMIE, TMIGD2, TOR3A, TRH, TRPV3, TSPAN32, TSPAN7, TULP4, VEGFA, WFDC1, ZCCHC2, ZNF124, ZNF440, ZNF555, ZNF608, ZNF732

Column: 12885_2020_7331_MOESM2_ESM.xlsx-Supplementary_Table_1-protein_coding_genes
Caption: In total, 154 protein-coding genes, **2**  Additional file 2: Table S2. The results of genome-wide expression correlation analysis of LINC00649, for protein-coding genes/miRNAs/lncRNAs respectively (p value < 0.05 and |r| > 0.4)
Genes (146): ADAMTS15, ADGRE1, AFAP1, AIF1, AIFM2, AIFM3, AK2, ANAPC16, APP, ARPP21, ATP9A, BCL6B, BMP4, CACNA1H, CACNA2D2, CAT, CCDC89, CCL23, CD320, CD3D, CDR2, CERS4, CNNM1, COL6A3, CORO2B, CPNE8, CREG1, CRYBB1, CTSD, CYP2E1, CYP4F11, CYP4F2, DLG2, DLL3, ENO1, EVPL, F12, FBLN7, FGFR1, FLT4, FUT1, GFRA3, GNG2, GOLGA3, GRK6, HOXA1, HOXA10, HOXA2, HOXA3, HOXA4, HOXA5, HOXA6, HOXA7, HOXA9, HOXB2, HOXB3, HOXB4, HOXB5, HOXB6, HOXB7, HSDL1, INA, IQCE, IRX1, ITGB2, ITGB4, KANK3, KIF26A, LACC1, LAMC3, LAT2, LAX1, LPAR5, LTB4R, LY9, MEIS1, MITF, MPP7, MRGPRE, NAV1, NDST3, NKX2-3, NRG4, OCLN, PAFAH2, PATE2, PATE3, PATE4, PBX3, PCDH15, PDE3B, PGPEP1L, PLA2G4A, PLCG1, PMEPA1, POU4F1, POU6F1, PPA1, PRDM16, PRKCD, PRR7, RADIL, RINL, RUNX1T1, SDSL, SELE, SELPLG, SERINC5, SFMBT2, SHANK1, SHC2, SHISAL2A, SIPA1L3, SLC25A28, SLC2A7, SLC35E1, SLC44A1, SLC5A2, SMAGP, SORT1, SPTBN2, SSC5D, ST18, STYK1, TALDO1, TGFB1I1, TMEM263, TMEM38B, TMIE, TMIGD2, TOR3A, TRH, TRPV3, TSPAN32, TSPAN7, TULP4, VEGFA, VSIR, WFDC1, ZCCHC2, ZNF124, ZNF440, ZNF555, ZNF608, ZNF732, ZNF774

Column: 12885_2020_7331_MOESM3_ESM.xls-Supplementary_Table_2-gene_symbol
Caption: correlated with LINC00649 expression (p < 0.05, |r| > 0.4), listed in Supplementary Table **3**  Additional file 3: Table S3. The results of genome-wide methylation correlation analysis of LINC00649, showing the significantly correlated methylated positions
Genes (634): AASS, ABCA3, ABCA7, ABCA8, ABHD16B, ACAP3, ACOT7, ACTB, ACVR2A, ADAMDEC1, ADAMTS16, ADAMTS9, ADARB2, ADCY2, ADGRF1, ADPRS, ADRB1, ADRM1, AFDN, AFF3, AGO2, AGTPBP1, AIF1, AIFM3, AIP, ALDH3B1, ANKFY1, ANKRD11, ANKRD44, ANKS1A, ANKS3, ANO3, ANO5, ANP32B, AP1M1, AP2A2, ARGFX, ARHGAP18, ARHGAP26, ARHGAP27, ARHGEF10, ARHGEF2, ARHGEF3, ARHGEF4, ARHGEF7, ARID5B, ARMH1, ASCC2, ASPSCR1, ASXL3, ATP11A, AUH, B3GALT4, B4GALNT2, BAALC, BACH2, BAHCC1, BAIAP2, BCL10, BCL11B, BICD1, BMPR1B, BORCS5, BRD1, BRD3, BTBD9, C1QTNF4, C1QTNF7, C4BPA, C5AR2, C6orf132, C6orf141, CACNA1C, CACNA1H, CACNA2D2, CACNG7, CADM2, CADPS, CALML4, CALR, CAMTA1, CAPN15, CAVIN2, CBFA2T3, CBLN4, CCDC116, CCDC178, CCDC54, CCDC57, CCND1, CCSER1, CD163, CD247, CD3D, CD58, CD59, CD86, CDH18, CDH6, CDH7, CDH8, CEBPE, CELF2, CERS4, CFAP65, CFLAR, CHID1, CHL1, CHMP6, CHODL, CHST11, CHST12, CIAO3, CIRBP, CLDN3, CLN5, CLVS2, CMIP, CNDP2, CNOT12, CNOT4, CNTN1, CNTN5, CNTNAP2, COL18A1, COL22A1, COL23A1, COL25A1, COL4A2, COL9A1, COMMD7, CPA2, CPAP, CPNE3, CPNE8, CREBBP, CRIM1, CRISPLD1, CRTC1, CSMD1, CSNK1D, CSNK1E, CTDSPL, CTNNA2, CTNND2, CUL1, CUX2, CYP26B1, CYP7B1, DAAM2, DACT2, DBX2, DCC, DCSTAMP, DDC, DEPTOR, DIABLO, DIDO1, DKK1, DNM3, DNMT3A, DOCK1, DOT1L, DPEP2, DPY19L2, EFNA5, EGFL7, EGLN3, EHD4, EHMT1, EHMT2, EIF4H, ELAVL2, ELFN2, EMC3, EMCN, ENTPD4, ENTREP3, EPB41L3, EPHA4, EPHA6, ERBB4, ERI3, ERICH1, ERLIN1, EVPL, EXOC2, EYA4, FAM193B, FARS2, FAT3, FAT4, FBRSL1, FBXL18, FBXO31, FBXO36, FBXW9, FCER1G, FCGR2A, FDFT1, FEZF1, FGD5, FGF12, FGF14, FGFBP1, FGGY, FHOD1, FIGN, FNBP1L, FNDC3A, FOXP1, FPGS, FRMD8, FTO, GAB1, GABRA2, GABRB3, GABRG3, GAK, GALNT13, GATA2, GFI1, GFI1B, GGA3, GHDC, GLI3, GNG2, GOLGA3, GPC6, GPR39, GPRC5C, GPT2, GREM2, GRIA4, GRIN3A, GRK2, GRK6, GRM7, GSTO2, HDAC1, HDAC4, HECA, HELZ, HENMT1, HESX1, HK2, HLA-DRA, HLCS, HMGCLL1, HOXA10, HOXA3, HOXA6, HOXA7, HOXA9, HOXB2, HOXB3, HOXB4, HOXB7, HOXB9, HOXD3, HPCAL1, HTR1A, IFITM1, IGDCC4, IGF2BP3, IL6R, IL7, INKA2, INPP4A, IQCE, IRAK2, IRX1, IRX6, ISL1, ITGAE, ITGAL, ITIH1, ITPR1, JADE1, JUP, KATNAL1, KBTBD11, KCNA4, KCNAB2, KCNG2, KCNH5, KCNIP4, KCNJ2, KCNN2, KCNS3, KCNV1, KHDRBS2, KIRREL3, KLF16, KLF7, KLHDC4, KLHL36, KSR1, L3MBTL4, LAMTOR2, LARS2, LAX1, LCOR, LFNG, LIMD2, LMBR1L, LMF1, LMTK2, LOXL3, LPAR5, LPCAT1, LPO, LRAT, LRCH2, LRMDA, LRP5, LRPAP1, LRRC4C, LRRFIP1, LSM2, LUZP2, LYPD1, LYPD6, MAD1L1, MAEA, MAGI1, MAGI2, MAL2, MALL, MAP7, MAPK8IP3, MARK2, MAST3, MAZ, MBOAT4, MCF2L, MCHR2, MCM2, MCRS1, MEIS1, MGAT5, MICU3, MKRN1, MKX, MLLT1, MME, MMP16, MMP25, MOCS1, MPO, MPZL3, MRGPRE, MRTFA, MSI2, MT1X, MTMR10, MTSS1, MXRA5, MYH10, MYO3A, NAV1, NCALD, NCKAP5, NEFM, NEIL2, NFATC1, NFE2, NHLH1, NIN, NKX2-3, NKX2-8, NOVA1, NPHP4, NPY2R, NR1H3, NRXN1, NSUN2, NTM, NXPH1, NXPH2, OBSCN, OGFR, OPCML, P4HB, PACS2, PACSIN2, PANX2, PAX9, PBX2, PBX3, PCGF3, PCLO, PCMT1, PCNT, PDE1C, PDE4D, PDE9A, PDIA2, PDLIM2, PDZRN3, PDZRN4, PELI2, PENK, PGAM5, PGK2, PHACTR1, PHF21A, PHRF1, PIEZO2, PIK3CD, PITPNC1, PITPNM3, PKIA, PLAC8, PLCB2, PLCG1, PLEC, PLOD1, PLTP, PLXDC2, PLXNB1, PLXNB2, PLXNC1, PLXND1, PNLDC1, PNLIPRP2, PON2, PPARG, PPFIA2, PPP1R10, PPP1R9A, PRDM16, PRF1, PRIMA1, PRKAG2, PRKCE, PRKCZ, PRLR, PROM2, PSMB8, PSTPIP1, PTDSS2, PTGES2, PTGFRN, PTGR3, PTPN14, PTPRCAP, PTPRE, PTPRN2, PTPRZ1, PXN, QTGAL, QTRT1, RAB11FIP3, RAB11FIP4, RAB40C, RABL6, RAC1, RARB, RASA3, RAVER1, RBFOX1, RBFOX3, RCAN3, REN, REXO1, RFX2, RFX6, RGS12, RGS7, RIC3, RNPS1, ROBO2, RORA, RPS6KA4, RPS6KB2, RPTOR, RREB1, RSPH14, RTN1, RTN4RL1, RTP5, RUNX3, RXRA, SAP30L, SARDH, SCNN1A, SCRIB, SEC14L1, SEMA4B, SETD1A, SFMBT2, SGPP2, SGTA, SHANK1, SHKBP1, SIM1, SIT1, SKAP2, SKIDA1, SLC16A3, SLC22A16, SLC35F1, SLC35F6, SLC35H1, SLC38A10, SLC39A4, SLC6A15, SLC7A5, SLC9D1, SLCO3A1, SLCO5A1, SLFN14, SLITRK3, SLX9, SMYD4, SND1, SNRNP70, SORCS2, SORCS3, SOWAHD, SOX11, SPACA9, SPATA13, SPIDR, SPNS3, SPRED2, SSH1, ST3GAL5, STEAP2, STING1, STRADA, SYBU, SYNE1, SYNJ2, SYNPO2, SYT9, TAB3, TAF4, TAFA2, TAFA4, TBCB, TBCD, TBX5, TCEANC2, TCF3, TCIRG1, TEKTL1, TELO2, TENM4, TET3, TFAP2B, TFAP2D, TGFBR2, TGFBRAP1, THRB, TLE1, TLL1, TLR7, TM4SF19, TM4SF4, TMCC2, TMEFF2, TMEM18, TMEM200C, TMEM63A, TMEM94, TNF, TNFAIP2, TNFRSF1A, TNFSF11, TNRC18, TOP1MT, TOX, TOX3, TPD52L2, TPRA1, TRAF7, TRH, TRIO, TRIOBP, TRIR, TRNT1, TRPA1, TRPC4, TRPC6, TSC2, TSPAN33, TTC7A, TTLL4, UBR4, UNC13D, UNC5C, USP10, USP35, USP36, USP47, UVRAG, VAC14, VGLL4, VPS26B, WDR37, WDR72, WDR81, WDR88, WDR90, WHAMM, WIZ, WNT7B, WWTR1, XRCC3, YWHAG, ZBTB38, ZBTB42, ZBTB46, ZC2HC1A, ZC3H3, ZFP57, ZIC1, ZIC4, ZMAT5, ZMIZ1, ZNF213, ZNF276, ZNF365, ZNF425, ZNF608, ZNF646, ZNF668, ZNF791, ZNF862, ZSCAN32, ZSWIM7, ZZEF1
